Paper: PMC11558200
Gene lists read by software from the paper's tables and supplementary files (Rummagene). Names were converted to human gene symbols, whatever the organism studied; row order is not kept.

Column: EFS2-22-e9053-s001.pdf-127-FOCUS_STEP_3_Fenoxaprop-P_AE_F088406_winter_cereals_spring_69_g_a_s_ha
Genes (5): CD1D, ACKR2, MAB21L3, DIO2, CD1A
